Paper: PMC4748498
Source: Rummagene, which extracts columns of genes from supplementary tables. Genes are given as human symbols even where the study used another organism, and not in the table's order.

Column: 12933_2016_Article_344.nxml--Gene_symbol
Caption: Under metformin combined with hyperglycemia–hypoxia, **3**  Top differentially expressed genes in CD34+ cells treated with hyperglycemia–metformin–hypoxia for 3 h versus hyperglycemia–hypoxiaSRSF4BEX4DUS4LMRPS21ERP29PHBC11orf58NOP14DNTTIP1FAM98ADCTN3SLC25A32HNRNPH3GPAMZNF391C11orf51USO1TOB2TIMP1CXCL10
Genes (20): ANAPC15 BEX4 C11orf58 CXCL10 DCTN3 DNTTIP1 DUS4L ERP29 GPAM HNRNPH3 MRPS21 NOP14 PHB1 SLC25A32 SRSF4 TIMP1 TOB2 TSLIG3A USO1 ZNF391
